Gene lists read by software from the paper's tables and supplementary files (Rummagene). Names were converted to human gene symbols, whatever the organism studied; row order is not kept.

Genes (17): HLA-DOB PSORS1C1 COL11A2 ATF6B NOTCH4 HLA-DRA RING1 RPP21 LEMD2 WHR1 TNXB HLA-DQA1 ZBTB12 BTNL2 HSD17B8 TAP2 CFB
Column: v1.xml-Table_2-Gene

Genes (15): OR2J2 RNF39 OR10C1 HLA-G OR2W1 OR2J3 BTNL2 OR14J1 HLA-F TSBP1 MAS1L OR2H1 HLA-C HLA-DRA TRIM39
Column: v1.xml-Table_3-Gene

Genes (11): HLA-F HLA-DOB RPP21 HLA-DQA1 TRIM39 RNF39 NOTCH4 HLA-G OR2J2 TNXB HLA-DRA
Column: v1.xml-Table_5-Gene

Paper: PMC4640212
